Paper: PMC12790746 (part 2 of 3)
Gene lists read by software from the paper's tables and supplementary files (Rummagene). Names were converted to human gene symbols, whatever the organism studied; row order is not kept.

Column: mmc2.xlsx-G-Curr_vs_San_Roman_DEG-XY_vs_XO
Genes (1989): A4GALT, AACS, ABCA5, ABCG4, ABHD12B, ABHD14A, ABHD15, ABI3, ABLIM3, ACAN, ACAP1, ACE, ACOT11, ACOT9, ACOX1, ACOXL, ACP7, ACSS1, ACTA1, ACTC1, ACTG2, ACTL6B, ADAM28, ADAMTS16, ADAMTS19, ADAMTS3, ADAMTS4, ADAMTS6, ADAMTS7, ADAMTS9, ADAMTSL2, ADAP1, ADAP2, ADCK5, ADCYAP1R1, ADGRA1, ADGRA2, ADGRB3, ADGRD1, ADGRG1, ADGRG2, ADGRG3, ADGRG5, ADGRL3, ADGRL4, ADGRV1, ADM, ADRA2B, AFF1, AFF2, AFP, AGAP1, AGAP3, AGPAT3, AHNAK2, AHRR, AIF1, AIFM3, AIG1, AJAP1, AJUBA, AK5, AKAP1, AKAP7, AKR1C1, AKR1C3, AKT1, ALAS2, ALDH1A3, ALDH1B1, ALDH3B1, ALKAL1, ALKBH2, ALKBH3, ALS2CL, AMBP, AMN, AMOT, AMOTL1, AMPD3, ANGPT4, ANKH, ANKRD24, ANKRD34B, ANKRD36C, ANKRD65, ANKS1B, ANO9, ANXA1, ANXA4, AOC1, AOX1, AP1S3, AP5B1, APELA, APLP1, APOBEC3C, APOBEC3G, APOBEC3H, APOL6, AR, ARC, ARHGAP21, ARHGAP23, ARHGAP24, ARHGAP31, ARHGAP32, ARHGDIG, ARHGEF10, ARHGEF12, ARHGEF4, ARID5A, ARID5B, ARL11, ARRB1, ARSG, ARSI, ARSL, ART3, ASB2, ASCL5, ASIC1, ASMT, ASNS, ASPNAT, ASXL3, ATF5, ATP10B, ATP11A, ATP1A2, ATP2A3, ATP2B3, ATP5F1E, ATP5PD, ATP6V0A4, ATP6V1H, ATP8B1, ATRNL1, ATXN1, ATXN7L1, AXL, AZGP1, B3GNT7, BACE1, BACE2, BAHCC1, BARX1, BATF2, BATF3, BAZ1A, BAZ2B, BBX, BCAM, BCAR1, BCAR3, BCAT2, BCHE, BCL11B, BCL2L14, BCO1, BDNF, BEND6, BEND7, BEX2, BEX5, BGN, BHLHA15, BHMT2, BMERB1, BMP1, BMP7, BMPR1A, BMPR2, BNC1, BNC2, BRINP2, BRWD3, BST2, BUB1, C10orf105, C12orf75, C16orf89, C16orf96, C1QL3, C1QTNF2, C1S, C1orf115, C20orf96, C22orf15, C2CD2L, C2CD4A, C2CD4C, C2CD5, C2orf81, C3orf80, C4orf33, C5, C5AR2, C8orf34, C8orf88, CA12, CA2, CA3, CA8, CACNA1B, CACNA1D, CACNA1G, CACNA1H, CACNA2D1, CACNB2, CACNB4, CADM2, CADM3, CADM4, CALCRL, CALHM1, CALHM2, CAMK1, CAMK1D, CAMK1G, CAMK2B, CAMK2N1, CAPN11, CAPN13, CAPN6, CASP3, CASZ1, CATSPER4, CATSPERB, CATSPERT, CBFA2T3, CBR3, CBX4, CBX8, CCBE1, CCDC110, CCDC141, CCDC177, CCDC181, CCDC184, CCDC28B, CCDC33, CCDC57, CCDC8, CCDC92, CCDC9B, CCK, CCN1, CCN2, CCNA1, CCND1, CCNE2, CCNP, CD151, CD164, CD177, CD1D, CD248, CD300A, CD34, CD4, CD40, CD44, CD72, CD74, CD79B, CD9, CDC14B, CDC42EP1, CDC42EP3, CDH11, CDH18, CDH26, CDH4, CDH5, CDH6, CDH7, CDHR3, CDK14, CDK5, CDK6, CDKL2, CDKN1C, CDKN2B, CDX4, CEBPA, CEBPB, CELSR1, CER1, CERCAM, CFAP300, CFAP69, CFAP91, CFLAR, CFP, CGB2, CHAC1, CHD3, CHD5, CHD9NB, CHGA, CHGB, CHI3L1, CHIC2, CHP2, CHRD, CHRNA3, CHRNA9, CHRNB2, CHRNB4, CHRND, CHST11, CHST8, CHST9, CHSY3, CIBAR1, CIBAR2, CIITA, CIST1, CKB, CLC, CLCN4, CLCN6, CLDN1, CLDN19, CLDN23, CLDN4, CLGN, CLIP3, CLMP, CLOCK, CLU, CLVS2, CMC4, CMKLR1, CNMD, CNN1, CNN2, CNPY1, CNRIP1, CNTFR, CNTN1, CNTN2, COBL, COL12A1, COL14A1, COL16A1, COL1A1, COL1A2, COL21A1, COL27A1, COL2A1, COL4A3, COL5A1, COL6A1, COL6A3, COL9A1, COL9A2, COLEC11, COLEC12, COLGALT2, COMT, CORO2A, CORO2B, COTL1, CPAMD8, CPEB1, CPEB3, CPLX1, CPLX3, CPM, CPNE5, CPNE7, CPNE9, CPS1, CPT1A, CPXM2, CR1L, CR2, CRABP1, CRACR2A, CRACR2B, CREB3L1, CRHR1, CRIP1, CRIP2, CRLF1, CRTC1, CRTC3, CRYAB, CRYBB1, CRYBG3, CRYGD, CRYL1, CSDC2, CSF2RA, CSMD1, CSPG4, CSRNP3, CSRP1, CST1, CTDSP1, CTIF, CTSF, CTSZ, CUX2, CUZD1, CX3CL1, CXCL16, CXCL5, CXCL6, CXXC4, CYBA, CYFIP1, CYGB, CYP1B1, CYP27B1, CYP2A13, CYP2A7, CYP2B6, CYP2J2, CYP2S1, CYP2U1, CYTL1, DAAM2, DACH2, DAGLA, DAPK2, DBH, DBNDD2, DBX1, DCDC1, DCX, DDIT4L, DDR2, DDX25, DENND1B, DENND3, DENND4C, DGAT2, DGKH, DGKK, DGKQ, DHRS4L2, DISP1, DLG2, DLL1, DLX3, DLX4, DMBX1, DMD, DMTN, DNAH11, DNAH12, DNAH17, DNAH5, DNAJB6, DNAJC6, DNER, DOCK11, DOCK4, DOCK8, DOK1, DOK6, DOK7, DPEP1, DPP10, DPP4, DPP7, DPPA2, DPYD, DPYS, DPYSL5, DRC4, DRD3, DRD4, DSEL, DSP, DTX2, DUSP10, DUSP2, DUSP23, DUSP26, DUSP8, DUSP9, DYNC2H1, DYNLT5, EBF1, EBF3, EBI3, ECEL1, ECPAS, ECRG4, ECSCR, EDIL3, EDN1, EDNRA, EDNRB, EEF1A2, EEIG2, EFEMP1, EFHD1, EFNA2, EFNB1, EFNB2, EFR3B, EGF, EGFLAM, EGFR, EHHADH, EIF4E1B, EIF5A2, ELAPOR1, ELAVL4, ELF2, ELF3, ELFN1, ELN, ELOVL7, EMILIN1, EMILIN2, EML5, EMP2, EMP3, EMX1, ENG, ENPEP, ENPP6, ENTPD1, ENTPD2, ENTPD3, ENTREP1, EOMES, EPB41L3, EPB41L4A, EPB41L5, EPDR1, EPHA10, EPHA7, EPHB2, EPHB3, EPHX2, EPN3, EPOP, EPS8, EPS8L1, ERC1, ERICH1, ERMAP, ERN2, ESPNL, ESR1, ETS2, ETV3L, ETV4, ETV5, EVA1C, EVPL, EXOC3L2, EXOC6, EXPH5, EYA1, EYA2, F10, F11, F13A1, F2RL1, F8, FABP6, FABP7, FAIM2, FAM107A, FAM110A, FAM110C, FAM171B, FAM217B, FAM241A, FAM53B, FAM81A, FAT1, FAT2, FAT3, FAT4, FBLL1, FBLN5, FBN1, FBN2, FBN3, FBP1, FBXL14, FBXO43, FCGBP, FCRL5, FECH, FER, FES, FEZ1, FGD2, FGF1, FGF12, FGF14, FGF17, FGF19, FGF4, FGFRL1, FHIP2B, FHL2, FHOD3, FKBP9, FLNC, FLRT2, FLT4, FMOD, FN1, FNDC10, FNDC7, FOLR1, FOXA1, FOXB1, FOXC1, FOXD1, FOXI2, FOXI3, FOXK1, FOXP4, FOXRED2, FOXS1, FRAT1, FREM2, FRMD1, FRMD5, FRMPD3, FRMPD4, FRYL, FSIP2, FSTL4, FSTL5, FYN, FYTTD1, FZD10, FZD3, FZD7, FZD9, GABRA1, GABRA5, GABRB2, GABRB3, GABRG3, GABRQ, GAD1, GAL3ST1, GAL3ST3, GALNT14, GALNT9, GALR2, GARIN1B, GATA2, GATA5, GBX2, GCGR, GCK, GCNT4, GDF3, GDF7, GDPD1, GFAP, GFY, GGH, GGT1, GJA3, GJA5, GJB5, GJC3, GLB1L3, GLI3, GLIPR2, GLS, GNA14, GNE, GP1BB, GPAT2, GPATCH2L, GPC3, GPC4, GPM6A, GPNMB, GPR135, GPR153, GPR156, GPR173, GPR176, GPR19, GPR20, GPR27, GPR37L1, GPR39, GPR50, GPSM1, GPX8, GRAMD4, GREB1, GREM1, GRHL2, GRIA1, GRIA3, GRIA4, GRID1, GRID2, GRIK3, GRIN1, GRIN2B, GRIP1, GRM1, GRM3, GSC, GSDMD, GSE1, GSTO1, GSTT2B, GUCY1A2, GUCY1B1, H2BC18, H2BC26, H3C14, HAPLN1, HAPLN3, HCLS1, HCN2, HEATR5A, HECTD4, HEMK2, HEPHL1, HERC1, HERC2, HES2, HES3, HESX1, HEYL, HHEX, HHLA1, HID1, HIP1R, HIPK2, HIVEP2, HKDC1, HMBOX1, HMGCLL1, HMGCR, HMGCS1, HMOX1, HMX1, HMX2, HNMT, HOGA1, HOOK3, HOXB1, HOXB13, HPCAL4, HPD, HR, HRH3, HS2ST1, HS6ST3, HSD17B7, HSF5, HSH2D, HSPA12B, HSPA2, HSPB2, HTR1A, HTR3A, HVCN1, HYDIN, ICAM2, ICOSLG, ID2, IDI1, IDO1, IDS, IER3, IER5L, IFFO2, IFI16, IFI30, IFITM1, IFITM2, IFITM3, IFT172, IGF2, IGFBP6, IGIP, IGSF1, IGSF10, IKBIP, IKBKE, IKBKG, IL17C, IL18, IL22RA1, IL2RB, IMPDH1, INA, INHBB, INHBE, INPP1, INPP4B, INPP5J, INSIG1, INSM1, INTS10, IP6K3, IPMK, IQGAP2, IQSEC2, IQSEC3, IRAK1, IRAK3, IRF2BPL, IRF5, IRF7, IRX1, IRX4, IRX5, ISLR2, ITGA2, ITGA5, ITGA9, ITGAX, ITGB2, ITGB3, ITGB7, ITPKB, ITPR2, ITPRID1, JAG2, JARID2, JDP2, JHY, JPH2, JPH4, KALRN, KAT7, KAZALD1, KBTBD11, KBTBD12, KCNA2, KCND1, KCNE5, KCNF1, KCNG3, KCNH5, KCNH7, KCNJ12, KCNK17, KCNK3, KCNMB1, KCNN1, KCNQ3, KCNV1, KCTD1, KCTD14, KDM4C, KDM4D, KDR, KIAA0513, KIAA0825, KIAA1210, KIAA1549, KIF17, KIF25, KIF5C, KIFC2, KIT, KITLG, KLF12, KLF4, KLHDC7A, KLHL14, KLHL17, KLK11, KLK5, KLK6, KMT2C, KNDC1, KRABD1, KREMEN1, KRT17, KRT19, KRT222, KRT8, LAD1, LAMA1, LAMA2, LAMA4, LAMB1, LAMB2, LAMB3, LAMC2, LAMC3, LANCL1, LANCL3, LARGE2, LARP7, LASP1NB, LBH, LBX2, LCA5L, LCK, LCN10, LCN2, LCOR, LCP1, LCTL, LDLR, LDLRAD2, LEP, LFNG, LGALS3BP, LGALS7B, LGALS8, LGI2, LGI3, LHFPL6, LHX6, LIMCH1, LIMS2, LIPG, LIPH, LITAF, LIX1L, LMAN1, LMAN2, LMCD1, LMO3, LMX1B, LNPEP, LOC102723996, LOC400499, LONRF2, LOXL1, LOXL3, LPAR1, LPAR3, LPAR4, LPAR5, LPIN1, LPIN2, LPL, LRAT, LRATD1, LRFN4, LRFN5, LRG1, LRIG3, LRP1B, LRP4, LRRC15, LRRC2, LRRC27, LRRC32, LRRC3B, LRRC4C, LRRC61, LRRC75A, LRRK1, LRRK2, LRRN2, LRRTM4, LTB4R, LTBP1, LTF, LURAP1L, LY6H, LY75, LYPD1, LYSET, MAB21L1, MAB21L4, MACROH2A2, MAFA, MAFB, MAG, MAGEA4, MAGI2, MALL, MAMDC2, MAML2, MAN1A1, MAN2A2, MAN2B2, MAP3K1, MAP3K13, MAP3K14, MAP3K15, MAP3K7CL, MAP3K8, MAPK11, MAPK12, MAPK4, MAPK8IP2, MAPRE3, MAPT, MARCHF3, MARCHF4, MAS1, MAT1A, MATK, MATN2, MATN4, MB, MBNL2, MCC, MCF2L, MCOLN3, MCTP1, MCTP2, MDK, MECOM, MED13L, MEF2C, MEGF10, MEIOC, MEIS1, MEIS3, MERTK, METRNL, MFAP3L, MFAP4, MFGE8, MFNG, MFSD6L, MGAT3, MGAT4A, MGAT4C, MGAT5B, MICB, MIMS2, MKI67, MKRN1, MLEC, MLF1, MLKL, MLLT3, MLLT6, MME, MMP10, MMP11, MMP19, MMP25, MMRN2, MN1, MNS1, MOB3B, MOB3C, MOCOS, MPO, MPP3, MPPED1, MPZ, MPZL2, MPZL3, MRAP2, MRGPRF, MRO, MROH1, MRPS6, MSMO1, MSN, MSRB3, MT1E, MT1F, MT1G, MT1H, MT1M, MT1X, MT2A, MTCL3, MTCP1, MTSS1, MTUS1, MVK, MX2, MXD3, MXRA5, MXRA8, MYB, MYBPC2, MYCBP2, MYF6, MYH11, MYH2, MYL11, MYL5, MYL7, MYL9, MYLIP, MYO1F, MYO1H, MYO3A, MYO5A, MYO6, MYO7A, MYOF, MYOM3, MYRF, MYRFL, MYT1, NAA38, NAALAD2, NACC2, NADK2, NANOG, NANOGP8, NANOS1, NAPEPLD, NAV3, NBEAL1, NBL1, NBPF1, NBPF10, NBPF14, NBPF15, NBPF19, NCCRP1, NCOA1, NDNF, NEFL, NEFM, NEGR1, NEK3, NELL1, NELL2, NETO1, NEURL1, NFAM1, NFASC, NFATC1, NFE2L3, NFIA, NFIB, NFIL3, NHLRC1, NHSL1, NIBAN1, NIN, NIPA1, NKAIN4, NKD1, NKX6-2, NLGN3, NLRP1, NLRP12, NLRP7, NMNAT2, NMU, NNT, NOL4, NOS1, NOS2, NOS3, NOTCH2NLA, NOTCH2NLB, NOTCH2NLC, NOTO, NOTUM, NOVA2, NOX4, NPAS1, NPAS3, NPAS4, NPHP4, NPHS1, NPIPA2, NPIPA5, NPL, NPM2, NPPB, NR1I2, NR3C1, NR3C2, NR4A2, NR5A2, NRARP, NRG3, NRXN2, NRXN3, NSG1, NT5E, NTM, NTN1, NTNG2, NTRK3, NTSR1, NTSR2, NUAK2, NUCB2, NUDT19, NXF2B, NXPH4, OAF, OAS3, OBI1, OCA2, ODAD2, OGDHL, OGFR, OGFRL1, OLFML3, OLIG3, ONECUT1, OPCML, OPRD1, OPRK1, OPTC, OR4D1, OSBPL3, OSBPL5, OSBPL6, OTOA, OTOF, OTOGL, OTX1, OVOL1, OVOL2, OXCT2, P2RX2, P2RY1, P2RY2, P2RY8, PACS2, PADI1, PAH, PALM, PANX2, PAPLN, PAPPA, PARM1, PARP14, PARVB, PARVG, PAX5, PAX7, PAX8, PBX3, PCBP4, PCDH11X, PCDH11Y, PCDH12, PCDH17, PCDH19, PCDHAC1, PCDHAC2, PCDHB3, PCDHGA4, PCDHGB6, PCDHGC3, PCDHGC4, PCK2, PCLAF, PCNT, PCOLCE, PCSK1, PCSK5, PCSK6, PDCD1, PDE10A, PDE2A, PDE4B, PDE4D, PDE5A, PDGFA, PDGFB, PDGFC, PDGFRB, PDK3, PDZD2, PDZK1, PDZRN3, PEX5L, PF4, PGA5, PGAM2, PGPEP1L, PHACTR1, PHLDB2, PHLPP2, PHOX2A, PIAS1, PIGZ, PIK3R1, PIK3R6, PIP4P2, PIP5K1B, PIPOX, PITPNM2, PJVK, PKDCC, PKLR, PKP1, PKP3, PLA2G4C, PLAC1, PLB1, PLCB1, PLCB2, PLD6, PLEK2, PLEKHA2, PLEKHA4, PLEKHA7, PLEKHB1, PLEKHG1, PLEKHG4, PLEKHG5, PLEKHH3, PLEKHN1, PLK5, PLLP, PLPP7, PLPPR1, PLPPR2, PLPPR4, PLPPR5, PLXDC1, PLXDC2, PLXNA3, PLXNB3, PLXNC1, PM20D2, PMEL, PMP22, PNMA5, PNMA8A, PNMA8B, PODNL1, PODXL2, POLN, POTEJ, POU2F2, POU3F1, POU3F4, POU6F2, PPARGC1B, PPFIBP1, PPM1L, PPP1R12B, PPP1R17, PPP1R1B, PPP1R3B, PPP1R3D, PPP2R2C, PPP4R4, PRAC2, PRDM14, PRDM16, PRDM5, PRKAG2, PRKCA, PRKCB, PRKCE, PRKCH, PRKG2, PRKX, PROK2, PROKR2, PROS1, PROX1, PRPH2, PRR15, PRR16, PRR5L, PRRG3, PRRX2, PRSS21, PRSS22, PRSS3, PSD3, PSKH2, PSMG3, PTAFR, PTCH1, PTCHD1, PTGER3, PTGER4, PTGES, PTGIS, PTGR3, PTH1R, PTPMT1, PTPN20, PTPN7, PTPN9, PTPRB, PTPRD, PTPRE, PTX3, PURA, PXDC1, PYGM, QPCT, RAB17, RAB20, RAB27A, RAB32, RAB3IP, RAB6B, RAB9B, RAC2, RADIL, RAI1, RALYL, RAP1GAP2, RAPGEF3, RASA4, RASA4B, RASD2, RASEF, RASGEF1B, RASGRP4, RASIP1, RASL12, RASSF6, RASSF9, RBFOX1, RBFOX3, RBM20, RBM24, RBM47, RBP1, RCSD1, RDH10, RDH12, REEP4, RELB, RET, RETREG1, RFTN1, RFX4, RFX8, RGS10, RGS11, RGS14, RGS17, RGS20, RGS3, RGS5, RGS9, RHBDL2, RHOBTB3, RHOD, RIC3, RIGI, RIMBP2, RIN1, RIN2, RIPK4, RIPOR2, RIPOR3, RIPPLY3, RLIG1, RLN2, RNASEL, RND1, RND3, RNF122, RNF187, RNF207, ROBO1, ROBO2, ROR2, RORB, RORC, RPL22L1, RPP25, RPRM, RPS6KA2, RRAS, RSPO2, RSPO4, RTN4RL1, RTN4RL2, RUNDC3A, RUNX1, RUNX1T1, RUNX2, RUNX3, RXYLT1, RYR2, RYR3, S100A11, S100A14, S100A16, S100A4, S100A6, S100B, S1PR1, SALL1, SALL3, SAMSN1, SAPCD2, SARDH, SARM1, SAT1, SATB2, SATL1, SC5D, SCARA5, SCARF1, SCD5, SCG2, SCG5, SCN1A, SCN1B, SCN7A, SCN9A, SCNN1B, SCRT1, SCUBE2, SCUBE3, SDC2, SDCBP2, SDK2, SDR42E1, SEC14L4, SEC14L5, SELENOV, SEMA3G, SEMA5A, SEMA6A, SEMG1, SENP7, SEPTIN11, SEPTIN5, SEPTIN6, SERAC1, SERINC5, SERPINA5, SERPINB4, SERPINE1, SERPINF1, SERPINF2, SERTAD4, SETD4, SETD7, SEZ6, SEZ6L, SFI1, SFMBT2, SFRP1, SFXN3, SGCD, SGIP1, SGK3, SH2B3, SH2D6, SH3BGR, SH3PXD2A, SH3TC1, SH3TC2, SHANK3, SHC2, SHC3, SHE, SHISA2, SHISA3, SHISA4, SHISA5, SHROOM3, SIAH2, SIAH3, SIM1, SIRPA, SIX3, SKIDA1, SKOR2, SLA, SLC10A4, SLC13A3, SLC13A4, SLC15A3, SLC16A10, SLC16A12, SLC16A2, SLC16A4, SLC19A3, SLC1A2, SLC1A3, SLC22A23, SLC22A3, SLC24A2, SLC25A14, SLC25A20, SLC25A45, SLC29A4, SLC2A1, SLC2A10, SLC2A5, SLC32A1, SLC34A2, SLC35F1, SLC35G2, SLC36A4, SLC38A4, SLC39A4, SLC40A1, SLC43A1, SLC43A2, SLC44A4, SLC48A1, SLC4A11, SLC51A, SLC66A2, SLC6A15, SLC6A3, SLC7A1, SLC7A10, SLC7A14, SLC7A3, SLC7A5, SLC7A7, SLC9A3, SLC9B2, SLC9C1, SLCO3A1, SLCO4A1, SLCO5A1, SLFN12, SLFN13, SLIT1, SLIT2, SLITRK1, SLITRK3, SLITRK5, SMAD3, SMAD6, SMAD7, SMARCD3, SMIM10, SMIM24, SMOC1, SMPD1, SMPDL3A, SMYD1, SMYD2, SNAI2, SNCA, SNCAIP, SNCG, SNPH, SNTA1, SNTG1, SNX25, SOBP, SOCS2, SOCS3, SOD1, SOD3, SORBS2, SORCS2, SOS1, SOST, SOWAHB, SOX1, SOX11, SOX14, SOX18, SOX21, SOX5, SOX8, SP110, SP8, SPAG1, SPARC, SPART, SPATA12, SPATA18, SPATA31C2, SPEN, SPESP1, SPIB, SPIRE1, SPN, SPOCK2, SPON1, SPON2, SPR, SPRED2, SPRY1, SPRY2, SPSB4, SPTBN5, SPTLC3, SPTSSB, SRCIN1, SRGAP1, SRGAP2, SRGAP2B, SRMS, SSTR2, SSTR3, ST6GAL2, ST8SIA1, ST8SIA4, ST8SIA5, ST8SIA6, STAMBPL1, STEAP1B, STIL, STK32B, STMN2, STON2, STOX2, STRA6, STX1B, STYXL2, SULT1C2, SUSD1, SUSD4, SV2B, SVOP, SYCP1, SYCP2, SYDE1, SYK, SYN1, SYNDIG1, SYNDIG1L, SYNE2, SYNE3, SYNE4, SYNJ1, SYNPO, SYNPO2, SYP, SYPL2, SYT1, SYT13, SYT4, SYT6, SYT9, SYTL2, SYTL5, TAC1, TAC3, TACC1, TACR3, TAGLN, TAGLN3, TAL1, TANC2, TAOK3, TAS2R3, TBC1D23, TBC1D3I, TBC1D8, TBCD, TBL1Y, TBX1, TBX20, TBX3, TBXT, TCEAL2, TCEAL3, TCEAL5, TCEAL6, TCEAL7, TCF15, TCF7, TCHP, TCTN1, TDRD12, TEAD4, TECPR2, TEDC1, TEK, TENM1, TENM4, TFAP2A, TFAP2C, TFAP2E, TGFB2, TGFBI, TGM2, THAP10, THBS1, THBS2, THBS4, THRA, THRB, THSD7A, THSD7B, TICAM1, TICRR, TIE1, TIMP1, TINAGL1, TIPE3, TLCD5, TLDC2, TLL2, TM4SF1, TM4SF18, TM6SF2, TMBIM1, TMC1, TMCC2, TMEM106C, TMEM119, TMEM123, TMEM130, TMEM132B, TMEM132C, TMEM132E, TMEM151B, TMEM163, TMEM184A, TMEM200B, TMEM213, TMEM229A, TMEM255B, TMEM266, TMEM278, TMEM35B, TMEM54, TMEM82, TMEM92, TMIGD2, TMOD2, TMOD3, TMPRSS13, TMSB4X, TMT1B, TMX4, TNFRSF11A, TNFRSF18, TNFSF15, TNK2, TNNC1, TNNI1, TNNT2, TNRC18, TNS2, TNS3, TNS4, TOR4A, TOX2, TPM1, TPM2, TPPP, TRABD2A, TRABD2B, TRAF1, TRAF3, TRAM2, TRAPPC9, TRHDE, TRIM14, TRIM2, TRIM25, TRIM26, TRIM29, TRIM36, TRIM61, TRIM7, TRIML2, TRPC4, TRPS1, TRPV2, TSEN15, TSHZ1, TSPAN15, TSPAN18, TSPAN19, TSPAN2, TSPOAP1, TSPYL5, TTC22, TTC24, TTC39A, TTLL10, TTN, TTYH2, TUBA4A, TUBB3, TVP23A, TWIST1, TXNRD2, UAP1L1, UBASH3B, UBE2O, UBE2QL1, UBN2, UCMA, UGT8, UNC13B, UNC45B, UNC5B, UNC80, UPK3B, USHBP1, USP24, USP3, UTF1, UTS2R, VASN, VAT1L, VAV1, VAV3, VCY, VENTX, VIL1, VIM, VIPR2, VPS13C, VPS13D, VSIR, VSTM1, VSTM2B, VSTM4, VWC2, VWCE, WDFY3, WDR35, WDR49, WDR72, WFDC1, WFDC2, WFIKKN1, WFIKKN2, WIF1, WIPF1, WNK2, WNT5A, WNT5B, WNT7B, WNT8B, WRAP73, WWC3, XDH, XIRP2, XPNPEP2, ZBED6, ZBTB10, ZBTB16, ZBTB42, ZBTB7C, ZDBF2, ZDHHC11B, ZFHX3, ZFR2, ZGRF1, ZHX3, ZIC1, ZIC3, ZIC4, ZMAT4, ZMIZ1, ZNF25, ZNF287, ZNF34, ZNF382, ZNF398, ZNF433, ZNF467, ZNF483, ZNF516, ZNF518B, ZNF521, ZNF541, ZNF546, ZNF600, ZNF611, ZNF701, ZNF704, ZNF730, ZNF737, ZNF770, ZNF792, ZNF808, ZNF823, ZNF835, ZNF837, ZNF878, ZP3, ZSCAN23, ZSWIM6, ZXDB, ZYG11A, ZZEF1

Column: mmc2.xlsx-G-Curr_vs_San_Roman_DEG-Unnamed_13
Genes (44): ABCA13, ADAMTS15, AKAP17A, ANKRD6, ASMTL, CD99, CILP, CLIC6, CYP11A1, EGFL6, EPHA5, FOXG1, GIPC3, GPR158, GPR37, GRIN2A, HSD11B1, HSPA12A, KCNJ15, KRT34, L3MBTL4, MAOB, MAP6, MVB12B, NKX6-1, OVCH1, PDGFRL, PMEPA1, PPP2R3B, RAP1GAP, RBPMS2, RETREG1, RNF180, SDK1, SLC12A7, SNX10, SRSF12, TLR4, TMEM176A, TMEM176B, TRH, UBL4B, VNN1, ZNF804A

Column: mmc2.xlsx-G-Curr_vs_San_Roman_DEG-Unnamed_14
Genes (25): ALPK3, B3GNT5, BEX1, CDH23, DDX3Y, DHRSX, EIF1AY, GTPBP6, HTRA3, KDM5D, NLGN4Y, PCDH7, PLCXD1, PPP1R14C, PRELP, RASGRF2, RPS4Y1, SLC25A6, SLC47A1, SRY, TMSB4Y, USP9Y, UTY, ZBED1, ZFY

Column: mmc2.xlsx-H-XX_vs_XO_and_XY_vs_XO_overlap-x
Genes (1527): ABCA5, ABCG4, ABHD12B, ABHD14A, ABHD15, ABI3, ABLIM3, ACAP1, ACOT11, ACOT9, ACOXL, ACP7, ACTA1, ACTC1, ACTG2, ACTL6B, ADAM28, ADAMTS16, ADAMTS19, ADAMTS4, ADAMTS7, ADAMTS9, ADAMTSL2, ADAP2, ADCYAP1R1, ADGRA1, ADGRA2, ADGRB3, ADGRD1, ADGRG1, ADGRG5, ADGRL3, ADGRL4, ADM, ADRA2B, AFF1, AFP, AGAP3, AGPAT3, AHNAK2, AHRR, AIF1, AIG1, AJAP1, AJUBA, AK5, AKAP7, AKR1C3, AKT1, ALAS2, ALDH1A3, ALDH1B1, ALDH3B1, ALKBH2, ALKBH3, ALPK3, AMBP, AMN, AMOT, AMOTL1, AMPD3, ANGPT4, ANKRD24, ANKRD34B, ANKS1B, ANO9, ANXA1, ANXA4, AOX1, AP1S3, APELA, APLP1, APOBEC3C, APOBEC3G, APOBEC3H, APOL6, AR, ARHGAP21, ARHGAP23, ARHGAP31, ARHGDIG, ARID5A, ARID5B, ARL11, ARRB1, ARSG, ARSI, ARSL, ASB2, ASCL5, ASIC1, ASPNAT, ASXL3, ATP10B, ATP11A, ATP1A2, ATP2A3, ATP5F1E, ATP5PD, ATP6V0A4, ATP6V1H, ATP8B1, ATRNL1, ATXN1, ATXN7L1, AXL, AZGP1, B3GNT5, B3GNT7, BACE1, BACE2, BAHCC1, BATF2, BAZ1A, BBX, BCAM, BCAR1, BCHE, BCL11B, BCL2L14, BCO1, BDNF, BEND6, BEND7, BEX1, BEX2, BEX5, BGN, BHLHA15, BHMT2, BMP1, BMP7, BMPR1A, BNC1, BNC2, BST2, BUB1, C10orf105, C16orf89, C16orf96, C1QTNF2, C1S, C1orf115, C22orf15, C2CD4C, C2CD5, C5, C5AR2, C8orf34, C8orf88, CA12, CA2, CA3, CA8, CACNA1G, CACNA2D1, CACNB2, CACNB4, CADM2, CADM3, CADM4, CALCRL, CALHM1, CALHM2, CAMK1, CAMK1D, CAMK1G, CAMK2N1, CAPN13, CAPN6, CASP3, CATSPER4, CBFA2T3, CBR3, CBX4, CBX8, CCDC110, CCDC141, CCDC177, CCDC181, CCDC184, CCDC28B, CCDC33, CCDC8, CCDC92, CCDC9B, CCK, CCN1, CCN2, CCNA1, CCND1, CCNP, CD151, CD164, CD177, CD1D, CD248, CD300A, CD34, CD4, CD40, CD44, CD72, CD74, CD79B, CD9, CDC14B, CDH11, CDH26, CDH5, CDH7, CDHR3, CDK14, CDK5, CDK6, CDKL2, CDKN1C, CDKN2B, CDX4, CEBPA, CELSR1, CER1, CERCAM, CFAP300, CFAP69, CFAP91, CFLAR, CFP, CHD3, CHD5, CHD9NB, CHGA, CHGB, CHI3L1, CHIC2, CHP2, CHRD, CHRNA3, CHRNA9, CHRNB2, CHRNB4, CHRND, CHST11, CHST8, CHSY3, CIBAR2, CIITA, CKB, CLC, CLCN4, CLCN6, CLDN1, CLDN19, CLDN4, CLGN, CLIP3, CLMP, CLVS2, CMKLR1, CNN1, CNRIP1, CNTFR, CNTN2, COBL, COL12A1, COL16A1, COL1A1, COL1A2, COL21A1, COL27A1, COL2A1, COL6A1, COL6A3, COL9A1, COL9A2, COLEC11, COLEC12, COLGALT2, CORO2A, CORO2B, COTL1, CPEB1, CPEB3, CPLX1, CPLX3, CPM, CPNE5, CPNE9, CPS1, CPT1A, CPXM2, CR2, CRACR2A, CRACR2B, CREB3L1, CRHR1, CRIP1, CRIP2, CRLF1, CRTC1, CRTC3, CRYAB, CRYBB1, CRYBG3, CRYGD, CRYL1, CSDC2, CSF2RA, CSMD1, CSPG4, CSRP1, CST1, CTIF, CTSF, CTSZ, CUX2, CX3CL1, CXCL16, CXCL5, CXCL6, CXXC4, CYFIP1, CYGB, CYP1B1, CYP2A13, CYP2B6, CYP2J2, CYP2U1, CYTL1, DAAM2, DAGLA, DAPK2, DBH, DBNDD2, DCDC1, DCX, DDR2, DDX25, DENND1B, DGAT2, DGKK, DGKQ, DISP1, DLG2, DLL1, DLX3, DMBX1, DMD, DMTN, DNAH11, DNAH12, DNAH17, DNAH5, DNAJB6, DNER, DOCK11, DOCK4, DOCK8, DOK1, DOK6, DOK7, DPEP1, DPP7, DPYD, DPYS, DPYSL5, DRD4, DSEL, DSP, DTX2, DUSP26, DUSP8, DUSP9, DYNLT5, EBF1, EBF3, EBI3, ECEL1, ECRG4, ECSCR, EDIL3, EDNRA, EDNRB, EEF1A2, EEIG2, EFEMP1, EFHD1, EFNA2, EFNB1, EFNB2, EGF, EGFLAM, EGFR, EHHADH, EIF4E1B, EIF5A2, ELAPOR1, ELAVL4, ELF3, ELFN1, ELN, EMILIN1, EMILIN2, EMP2, EMP3, EMX1, ENG, ENPEP, ENPP6, ENTPD1, ENTREP1, EOMES, EPB41L3, EPDR1, EPHA7, EPHB3, EPN3, EPOP, EPS8, EPS8L1, ERMAP, ERN2, ESPNL, ESR1, ETS2, ETV4, ETV5, EVA1C, EVPL, EXOC3L2, EXOC6, EYA1, F10, F11, F13A1, F2RL1, F8, FABP7, FAIM2, FAM107A, FAM110A, FAM110C, FAM217B, FAM241A, FAM53B, FAM81A, FAT2, FAT3, FBLN5, FBN1, FBN2, FBN3, FBP1, FBXL14, FBXO43, FCGBP, FCRL5, FECH, FES, FGF1, FGF12, FGF14, FGF17, FGF19, FGF4, FHIP2B, FHOD3, FLNC, FLRT2, FLT4, FMOD, FN1, FNDC7, FOLR1, FOXA1, FOXB1, FOXC1, FOXD1, FOXI2, FOXI3, FOXK1, FOXP4, FRAT1, FREM2, FRMD1, FRMPD3, FRMPD4, FSTL4, FSTL5, FYN, FYTTD1, FZD10, FZD3, FZD7, FZD9, GABRA5, GABRB2, GABRB3, GABRG3, GAD1, GAL3ST1, GALNT14, GALNT9, GALR2, GARIN1B, GATA2, GATA5, GBX2, GCGR, GCK, GCNT4, GDF3, GDF7, GFAP, GFY, GGH, GGT1, GJA5, GJB5, GJC3, GLB1L3, GLI3, GLIPR2, GLS, GNA14, GNE, GP1BB, GPC4, GPM6A, GPNMB, GPR153, GPR156, GPR176, GPR19, GPR20, GPR37L1, GPR39, GPR50, GPSM1, GPX8, GRHL2, GRIA1, GRIA3, GRIA4, GRID2, GRIK3, GRIN1, GRIN2B, GRM1, GSC, GSDMD, GSE1, GSTO1, GSTT2B, GUCY1A2, GUCY1B1, H3C14, HAPLN3, HCLS1, HCN2, HEMK2, HEPHL1, HES2, HES3, HESX1, HEYL, HHEX, HHLA1, HID1, HIP1R, HIPK2, HKDC1, HMGCLL1, HMGCR, HMGCS1, HMX1, HNMT, HOGA1, HOXB1, HOXB13, HPCAL4, HPD, HR, HRH3, HSPA12B, HSPA2, HSPB2, HTR1A, HTR3A, HVCN1, HYDIN, ICAM2, ID2, IDI1, IDO1, IER3, IER5L, IFFO2, IFI16, IFI30, IFITM1, IFITM2, IFITM3, IFT172, IGF2, IGFBP6, IGIP, IGSF1, IGSF10, IKBKE, IL17C, IL18, IL22RA1, IL2RB, IMPDH1, INA, INHBB, INHBE, INPP1, INPP4B, INSIG1, INSM1, IP6K3, IPMK, IQGAP2, IQSEC2, IQSEC3, IRAK3, IRF2BPL, IRF7, IRX4, IRX5, ISLR2, ITGA5, ITGA9, ITGB3, ITGB7, ITPKB, ITPRID1, JDP2, JPH2, JPH4, KAT7, KAZALD1, KBTBD11, KBTBD12, KCNA2, KCNF1, KCNH5, KCNH7, KCNJ12, KCNK17, KCNK3, KCNMB1, KCNN1, KCNV1, KCTD1, KCTD14, KDM4C, KDR, KIAA0513, KIAA0825, KIAA1549, KIF17, KIF25, KIFC2, KIT, KITLG, KLF12, KLF4, KLHDC7A, KLHL14, KLHL17, KLK5, KLK6, KNDC1, KRT8, LAMA1, LAMB1, LAMB2, LAMB3, LAMC2, LAMC3, LANCL1, LARP7, LASP1NB, LBH, LBX2, LCA5L, LCK, LCN10, LCN2, LCP1, LCTL, LDLR, LDLRAD2, LEP, LFNG, LGALS3BP, LGALS7B, LGALS8, LGI2, LGI3, LHFPL6, LHX6, LIMCH1, LIMS2, LIPG, LITAF, LIX1L, LMAN1, LMAN2, LMCD1, LMO3, LMX1B, LOC400499, LOXL1, LOXL3, LPAR1, LPAR3, LPL, LRAT, LRFN5, LRG1, LRP1B, LRP4, LRRC15, LRRC2, LRRC32, LRRC3B, LRRC4C, LRRC61, LRRC75A, LRRN2, LRRTM4, LTB4R, LTBP1, LTF, LY6H, LY75, LYPD1, MAB21L1, MAB21L4, MACROH2A2, MAFA, MAFB, MAG, MAGEA4, MAGI2, MALL, MAMDC2, MAML2, MAN1A1, MAN2A2, MAP3K1, MAP3K14, MAP3K8, MAPK4, MAPK8IP2, MAPRE3, MARCHF3, MARCHF4, MAS1, MAT1A, MATK, MATN2, MATN4, MB, MCC, MCF2L, MCTP1, MCTP2, MDK, MECOM, MEF2C, MEGF10, MEIOC, MEIS1, MERTK, METRNL, MFAP3L, MFAP4, MFGE8, MFNG, MFSD6L, MGAT3, MICB, MKRN1, MLEC, MLF1, MLKL, MLLT3, MLLT6, MME, MMP11, MMP19, MMP25, MN1, MNS1, MOB3B, MOB3C, MOCOS, MPO, MPP3, MPZ, MPZL2, MPZL3, MRAP2, MRGPRF, MRO, MSMO1, MSN, MSRB3, MT1E, MT1F, MT1G, MT1H, MT1M, MT1X, MT2A, MTUS1, MVK, MX2, MXD3, MXRA5, MXRA8, MYBPC2, MYH11, MYH2, MYL11, MYL7, MYL9, MYLIP, MYO1F, MYO3A, MYO5A, MYO6, MYO7A, MYOF, MYOM3, MYRF, MYRFL, NAA38, NAALAD2, NADK2, NANOG, NANOGP8, NANOS1, NAPEPLD, NBL1, NBPF14, NBPF15, NCCRP1, NDNF, NEFL, NEFM, NEGR1, NEK3, NELL1, NETO1, NEURL1, NFASC, NFATC1, NFE2L3, NFIA, NFIB, NIBAN1, NIN, NIPA1, NKAIN4, NKX6-2, NLGN3, NLRP1, NLRP12, NMNAT2, NMU, NNT, NOL4, NOS1, NOS2, NOS3, NOTO, NOTUM, NOVA2, NOX4, NPAS3, NPAS4, NPHP4, NPHS1, NPIPA2, NPIPA5, NPL, NPM2, NPPB, NR1I2, NR3C1, NR3C2, NR4A2, NR5A2, NRARP, NRG3, NRXN2, NRXN3, NSG1, NT5E, NTM, NTN1, NTNG2, NTRK3, NTSR1, NTSR2, NUAK2, NUCB2, NUDT19, NXPH4, OAF, OAS3, OBI1, ODAD2, OGDHL, OGFR, OGFRL1, OLIG3, ONECUT1, OPCML, OPRD1, OPRK1, OR4D1, OSBPL3, OSBPL6, OTOF, OTX1, OVOL1, OVOL2, OXCT2, P2RX2, P2RY1, P2RY2, P2RY8, PACS2, PAH, PALM, PANX2, PAPLN, PAPPA, PARM1, PARVB, PARVG, PAX5, PAX7, PAX8, PBX3, PCBP4, PCDH12, PCDH17, PCDH19, PCDH7, PCDHAC1, PCDHAC2, PCDHGB6, PCDHGC3, PCDHGC4, PCK2, PCLAF, PCOLCE, PCSK1, PCSK5, PCSK6, PDCD1, PDE10A, PDE2A, PDE4B, PDE5A, PDGFA, PDGFB, PDGFC, PDGFRB, PDZD2, PDZK1, PDZRN3, PF4, PGA5, PGAM2, PHACTR1, PHLDB2, PHLPP2, PHOX2A, PIK3R1, PIK3R6, PIP5K1B, PIPOX, PITPNM2, PJVK, PKDCC, PKLR, PKP1, PKP3, PLA2G4C, PLB1, PLCB2, PLEK2, PLEKHA2, PLEKHA4, PLEKHA7, PLEKHB1, PLEKHG1, PLEKHG4, PLEKHH3, PLEKHN1, PLK5, PLLP, PLPPR1, PLPPR2, PLPPR4, PLPPR5, PLXNA3, PLXNB3, PLXNC1, PM20D2, PMEL, PMP22, PNMA5, PNMA8A, PNMA8B, PODNL1, POLN, POTEJ, POU2F2, POU3F4, PPARGC1B, PPFIBP1, PPP1R17, PPP1R1B, PPP1R3B, PPP1R3D, PPP2R2C, PPP4R4, PRAC2, PRDM14, PRDM16, PRDM5, PRELP, PRKCA, PRKCB, PRKCE, PRKCH, PROK2, PROS1, PROX1, PRPH2, PRR15, PRR5L, PRRG3, PRSS22, PRSS3, PSMG3, PTAFR, PTCH1, PTCHD1, PTGER3, PTGER4, PTGES, PTGIS, PTGR3, PTH1R, PTPMT1, PTPN20, PTPN9, PTPRB, PTPRE, PTX3, PURA, PYGM, QPCT, RAB17, RAB20, RAB27A, RAB32, RAB3IP, RAB9B, RAC2, RADIL, RAI1, RALYL, RAP1GAP2, RAPGEF3, RASA4, RASA4B, RASD2, RASEF, RASGRF2, RASGRP4, RASIP1, RASL12, RASSF6, RASSF9, RBFOX1, RBFOX3, RBM47, RBP1, RCSD1, RDH10, RDH12, REEP4, RELB, RET, RETREG1, RFTN1, RFX8, RGS10, RGS14, RGS17, RGS20, RGS3, RGS5, RGS9, RHBDL2, RHOBTB3, RIC3, RIGI, RIN1, RIN2, RIPK4, RIPOR2, RIPPLY3, RLN2, RNASEL, RND1, RND3, RNF122, RNF187, ROBO1, ROBO2, ROR2, RORB, RORC, RPP25, RPRM, RPS6KA2, RRAS, RSPO2, RSPO4, RTN4RL1, RUNX1, RUNX2, RUNX3, RYR3, S100A11, S100A14, S100A16, S100A4, S100A6, S100B, S1PR1, SALL1, SALL3, SAMSN1, SAPCD2, SARDH, SAT1, SATB2, SATL1, SC5D, SCARA5, SCARF1, SCD5, SCG2, SCN1A, SCN7A, SCNN1B, SCUBE2, SCUBE3, SDC2, SDCBP2, SDK2, SDR42E1, SEC14L4, SEC14L5, SEMA3G, SEMG1, SEPTIN11, SEPTIN5, SEPTIN6, SERPINA5, SERPINB4, SERPINE1, SERPINF2, SETD4, SETD7, SEZ6, SEZ6L, SFMBT2, SFRP1, SFXN3, SGCD, SGIP1, SH2B3, SH2D6, SH3BGR, SH3PXD2A, SH3TC2, SHANK3, SHC2, SHC3, SHE, SHISA2, SHISA3, SHISA4, SIAH2, SIRPA, SKIDA1, SKOR2, SLC13A3, SLC13A4, SLC15A3, SLC16A10, SLC16A12, SLC16A2, SLC19A3, SLC1A3, SLC22A23, SLC22A3, SLC24A2, SLC25A14, SLC25A45, SLC29A4, SLC2A1, SLC2A10, SLC2A5, SLC34A2, SLC35F1, SLC36A4, SLC38A4, SLC39A4, SLC44A4, SLC48A1, SLC51A, SLC66A2, SLC6A15, SLC6A3, SLC7A10, SLC7A14, SLC7A3, SLC7A7, SLC9A3, SLC9B2, SLC9C1, SLCO4A1, SLCO5A1, SLFN12, SLFN13, SLIT1, SLITRK1, SLITRK3, SLITRK5, SMAD3, SMAD7, SMARCD3, SMIM10, SMIM24, SMOC1, SMPD1, SMPDL3A, SMYD2, SNAI2, SNCG, SNPH, SNTA1, SNTG1, SOBP, SOCS2, SOD3, SORBS2, SORCS2, SOST, SOX1, SOX11, SOX14, SOX18, SOX5, SOX8, SP110, SP8, SPAG1, SPARC, SPART, SPATA12, SPATA18, SPIB, SPN, SPOCK2, SPON1, SPON2, SPR, SPRED2, SPRY1, SPRY2, SPSB4, SPTBN5, SPTLC3, SPTSSB, SRCIN1, SRGAP1, SRGAP2B, SRMS, SSTR2, SSTR3, ST6GAL2, ST8SIA1, ST8SIA4, ST8SIA5, ST8SIA6, STAMBPL1, STEAP1B, STIL, STMN2, STON2, STOX2, STRA6, STX1B, STYXL2, SULT1C2, SUSD1, SUSD4, SYDE1, SYK, SYN1, SYNDIG1, SYNDIG1L, SYNE2, SYNE4, SYNJ1, SYNPO, SYNPO2, SYP, SYPL2, SYT1, SYT13, SYT4, SYT9, SYTL2, SYTL5, TAC1, TAC3, TACC1, TACR3, TAGLN, TAGLN3, TAL1, TAOK3, TBC1D23, TBC1D8, TBCD, TBX1, TBX20, TBX3, TBXT, TCEAL2, TCEAL3, TCEAL5, TCEAL6, TCEAL7, TCF15, TCF7, TCHP, TCTN1, TECPR2, TEDC1, TEK, TENM1, TENM4, TFAP2C, TGFB2, TGFBI, TGM2, THBS1, THBS2, THBS4, THRA, THRB, THSD7A, THSD7B, TICAM1, TIE1, TIMP1, TINAGL1, TIPE3, TLCD5, TLL2, TM4SF1, TM4SF18, TM6SF2, TMBIM1, TMC1, TMEM119, TMEM123, TMEM130, TMEM132B, TMEM132E, TMEM151B, TMEM163, TMEM184A, TMEM200B, TMEM213, TMEM229A, TMEM255B, TMEM266, TMEM278, TMEM54, TMEM92, TMIGD2, TMOD2, TMOD3, TMPRSS13, TMSB4X, TMT1B, TMX4, TNFRSF18, TNFSF15, TNNC1, TNNT2, TNRC18, TNS2, TNS3, TNS4, TOR4A, TOX2, TPM1, TPM2, TPPP, TRABD2A, TRABD2B, TRHDE, TRIM14, TRIM2, TRIM25, TRIM26, TRIM29, TRIM36, TRIM61, TRIM7, TRIML2, TRPC4, TRPS1, TRPV2, TSEN15, TSHZ1, TSPAN18, TSPAN2, TSPOAP1, TSPYL5, TTC22, TTC39A, TTLL10, TTN, TTYH2, TVP23A, TXNRD2, UAP1L1, UBASH3B, UBE2O, UBN2, UCMA, UGT8, UNC45B, UNC5B, UNC80, UPK3B, USP3, UTF1, VASN, VAT1L, VAV1, VAV3, VENTX, VIL1, VIM, VIPR2, VSTM1, VSTM2B, VSTM4, VWC2, VWCE, WDR35, WDR49, WFDC1, WFIKKN1, WFIKKN2, WIF1, WNK2, WNT5A, WNT5B, WNT7B, WNT8B, WRAP73, WWC3, XIRP2, XPNPEP2, ZBTB10, ZBTB42, ZBTB7C, ZDHHC11B, ZFHX3, ZIC1, ZIC3, ZIC4, ZMAT4, ZMIZ1, ZNF382, ZNF398, ZNF433, ZNF467, ZNF516, ZNF546, ZNF611, ZNF701, ZNF730, ZNF770, ZNF792, ZNF808, ZNF823, ZNF835, ZNF837, ZNF878, ZP3, ZXDB, ZYG11A
